Paper: PMC11934906
Source: Rummagene, which extracts columns of genes from supplementary tables. Genes are given as human symbols even where the study used another organism, and not in the table's order.

Column: SMSC-5-2400465-s001.pdf-0-Page_No
Genes (12): RPS25, RPS24, RPS17, RPS15, RPS21, RPS20, RPS18, RPS23, RPS19, RPS13, RPS26, RPS16
